Paper: PMC9743561 (part 2 of 5)
Source: Rummagene, which extracts columns of genes from supplementary tables. Genes are given as human symbols even where the study used another organism, and not in the table's order.

Column: 12887_2022_3764_MOESM3_ESM.xlsx-sampleA3-gene_name
Caption: Additional file 3
Genes (944): A1CF, AAAS, ABCB6, ABCB8, ABCC2, ABCF1, ABHD12, ABI2, ABLIM1, ACE, ACOT2, ACOT4, ACP5, ACSL3, ACSL4, ACSM2B, ADCK1, ADGRG1, ADH1A, ADI1, ADPGK, AGPAT1, AGPS, AHCYL2, AHSA1, AKAP1, AKR1C1, ALDH1A3, ALDH3B1, ALG1, ALG11, ALG2, ALG5, ANAPC13, ANAPC4, ANG, ANK1, ANKIB1, ANO10, AP1M2, AP1S1, AP3M2, AP3S2, AP5Z1, APOC1, APOC2, APPL2, AQP1, ARAF, ARAP1, ARF5, ARFGAP3, ARFGEF1, ARFGEF2, ARHGAP35, ARHGAP8, ARHGDIB, ARHGEF10L, ARHGEF12, ARHGEF16, ARL6, ARL8A, ARL8B, ARMC8, ARMCX3, ARPIN-AP3S2, ARSF, ARVCF, AS3MT, ASAP2, ASMTL, ASPH, ATE1, ATG3, ATG4B, ATP2B4, ATP4A, ATP6V1G2, ATXN2, ATXN2L, B3GALT6, BASP1, BCCIP, BCR, BIRC6, BLOC1S3, BOP1, BPNT2, BRCC3, BSND, BST1, C17orf75, C19orf25, C1QB, C1orf50, C2CD5, C4A, C5, C6, C7, C8G, C9, CACNA2D1, CALML3, CALML4, CALU, CAMK2B, CAMK2G, CASP14, CASP6, CCDC6, CCDC9, CCDC93, CD151, CD44, CD59, CD68, CD74, CD93, CD99L2, CDC50A, CDK6, CDK7, CDKN2AIP, CDS2, CEBPZ, CELSR3, CETN2, CFHR2, CFL2, CGN, CGNL1, CHAMP1, CHCHD4, CHCHD6, CHD6, CHERP, CHID1, CHKB, CHLSN, CHMP4A, CHMP5, CHTOP, CKMT1A, CKMT2, CLASP2, CLCC1, CLCN5, CLDN2, CLEC18C, CLN6, CLNS1A, CLPX, CLSTN1, CLTCL1, CMPK2, CNOT10, CNOT9, COG1, COG2, COG4, COG6, COG8, COL4A5, COLGALT1, COMMD1, COMMD6, COPG2, COPS6, COQ8B, CORO1A, CORO7, CORO7-PAM16, COX6A1, CPD, CPM, CPNE2, CPNE6, CPOX, CPSF1, CPSF2, CPSF7, CPT1B, CR1, CRABP1, CRTAP, CRYAA, CRYAB, CRYZL1, CSK, CSNK2A2, CSPG4, CSTF2T, CSTF3, CTNNBL1, CTSH, CUL3, CUL5, CUX1, CYFIP1, CYP51A1, CYRIB, CYS1, DBR1, DCAF7, DCAF8, DCTD, DDX19A, DDX19B, DDX21, DDX39A, DDX3Y, DDX47, DERL1, DES, DHRS1, DHRS3, DHX57, DHX8, DIAPH1, DIS3L2, DKC1, DMXL1, DNAJB2, DNAJB4, DNAJC13, DNAJC5, DOCK6, DOCK7, DOK3, DPYSL3, DSG1, DSG2, DTNB, DYNLL2, DYNLT3, EBNA1BP2, ECE1, EEF1A2, EFEMP1, EIF1AY, EIF3H, EIF4EBP2, ELMO1, ELMO2, ELMOD2, ELOC, ELP1, ELP4, EMC3, EMC8, EMD, ENDOD1, ENO3, ENPP3, ENY2, EPCAM, EPDR1, EPM2AIP1, EPS8, ERGIC1, ERLIN1, EVPL, EXOC3L4, EXOC5, EXOC6B, EXOG, EXOSC5, EXOSC6, F2, FAM185A, FAM3C, FARP2, FBLIM1, FBLN5, FBXO22, FBXO7, FDPS, FGD4, FIBP, FIG4, FKBP5, FKBP9, FMNL2, FMO5, FOLH1, FTO, FUCA2, FXR1, FXR2, FYCO1, GADD45GIP1, GAK, GALNS, GAPVD1, GBF1, GCA, GFM2, GGA2, GGCX, GHITM, GIMAP4, GIPC1, GIT2, GK2, GLUD2, GLUL, GNA14, GNAO1, GNPDA2, GNPNAT1, GOLGA2, GOLGA7, GOSR1, GOSR2, GPAA1, GPC6, GPLD1, GPT2, GSPT1, GSTA1, GSTA2, GSTM1, GSTM4, GTF2F2, GTF3C1, GYG1, GYS1, H2AC6, H6PD, HACL1, HAX1, HBG1, HBG2, HBS1L, HDAC2, HEATR3, HERC2, HEXIM1, HIGD2A, HLA-C, HLA-DPB1, HLA-DQA1, HLA-DRB3, HLA-E, HM13, HMBS, HNF4A, HNRNPA1L2, HOOK1, HOXD8, HPRT1, HSD17B14, HSPA14, HSPA6, HSPB6, HSPBP1, HSPE1-MOB4, HTT, HYDIN, HYI, IFIT1, IFIT3, IFITM1, IFT27, IGF2BP2, IGF2R, IGFBP4, IGSF8, ILKAP, IMP3, INPP5K, IQSEC1, ISCU, ISG15, ITGA3, ITGAV, ITGB4, ITIH2, ITIH3, ITM2B, ITPR1, ITSN2, JUP, KANK2, KAT7, KCNJ10, KIAA2013, KIF1A, KIF1B, KIF21A, KIF3A, KLHL22, KPNA6, KRAS, KRT1, KRT10, KRT13, KRT14, KRT16, KRT17, KRT19, KRT2, KRT5, KRT6A, KRT6C, KRT72, KRT73, KRT75, KRT77, KRT78, KRT79, LAMA2, LAMA4, LAMP1, LANCL2, LBP, LCP1, LETMD1, LGALSL, LIMCH1, LIMS1, LIMS2, LMAN2L, LMF2, LRCH1, LRP1, LRRC1, LRRFIP1, LRRFIP2, LSM1, LSM12, LSM14A, LSS, LTBP4, LUC7L2, LXN, LZTFL1, M6PR, MAGED2, MAGOH, MAN1C1, MAN2B2, MAN2C1, MAP2K3, MAP2K4, MARK2, MBNL1, MBNL2, MCAM, MCFD2, MCM3, MED1, MFGE8, MFN2, MGLL, MIA3, MICAL1, MICAL3, MIEN1, MINK1, MINPP1, MIOS, MOB1B, MOCS3, MPRIP, MRC2, MRM1, MRPL13, MRPL3, MRPL33, MRPL46, MRPL55, MRPS15, MRPS16, MRPS18A, MRPS21, MRPS28, MRPS33, MSH3, MSN, MTA2, MTMR11, MTMR14, MTX3, MUC1, MX1, MX2, MYCBP, MYL6B, MYOF, NAA25, NAAA, NADSYN1, NASP, NBAS, NBR1, NCCRP1, NCK2, NCKIPSD, NCOR1, NDUFA7, NDUFAF4, NDUFB7, NECAP1, NEDD4, NEDD4L, NEDD8, NELFA, NELFE, NEU1, NHLRC3, NHP2, NLN, NME1, NMNAT1, NOL3, NOLC1, NOMO3, NOP2, NOS3, NPC1, NPHS2, NPR1, NRIP2, NRP1, NT5DC1, NT5E, NUB1, NUBP1, NUBPL, NUCB2, NUDT8, NUDT9, NUP205, NUP35, NUP62, NUP98, OAS1, OAS2, OAS3, OLFML1, OMA1, ORM1, OSBPL10, OSBPL1A, PABPC1L, PACS1, PAF1, PAFAH2, PAK1, PAK2, PAK4, PAPLN, PARG, PARP9, PARS2, PARVB, PBXIP1, PCDH1, PCDH11X, PCMTD1, PCNP, PCSK1N, PCYOX1L, PCYT1A, PDE12, PDF, PDSS1, PELO, PES1, PEX1, PEX11G, PEX14, PEX19, PEX26, PEX5, PFKFB2, PGK2, PGM3, PGS1, PHACTR4, PHKA2, PHLDB2, PHYHIPL, PHYKPL, PI4K2A, PICK1, PIGK, PIGS, PIGT, PIK3C2A, PIK3CA, PIK3CG, PIK3R4, PITHD1, PITPNB, PKN1, PKN2, PKP2, PLA2G4F, PLBD2, PLCD1, PLCD4, PLD3, PLEKHF2, PLIN2, PNKD, PNN, PNPLA8, POFUT1, POGZ, POLR2B, POLR2E, POLR2I, POSTN, POTEI, POTEJ, PPAT, PPIC, PPM1F, PPM1H, PPOX, PPP1R10, PPP2R5C, PPP2R5D, PPP2R5E, PPP4C, PPP6R2, PREB, PRKAA2, PRKACB, PRKACG, PRKAG1, PRKAR1B, PRKCD, PRPF38A, PRPF40A, PRPF6, PRPSAP2, PRRC1, PRSS1, PRSS2, PRTN3, PSMA4, PSMD14, PSMD4, PSME3, PSMG2, PTBP2, PTDSS2, PTGR3, PTP4A1, PTP4A2, PTPN1, PTPN3, PTPRD, PTPRF, PTPRG, PTPRS, PUF60, PXDN, PYGL, RAB11FIP3, RAB12, RAB1A, RAB22A, RAB25, RAB29, RAB35, RAB3GAP1, RAB4A, RAB8A, RABGGTA, RABL3, RAC2, RAD23B, RALB, RAP1GDS1, RAP2A, RAP2C, RARS2, RASA1, RBBP7, RBBP9, RBM17, RBM3, RBMS1, RBMX, RBMXL1, RCC1, RDH10, REN, REPS1, RER1, RFC4, RFT1, RHOC, RIC8A, RIGI, RIPK1, RNF14, RNF170, RNF213, RNF31, RNMT, ROGDI, RP2, RPL28, RPL35, RPL35A, RPLP1, RPP30, RPRD1A, RPS27, RPS6KA1, RPTOR, RRP12, RWDD1, S100A1, S100A2, S100A6, S100A9, SAMHD1, SART1, SBF2, SCAF8, SCAMP1, SCARB1, SCARB2, SCO1, SDR39U1, SEC11C, SEC16A, SEC24C, SEC63, SEPSECS, SERPINF2, SF3B5, SFXN4, SGK3, SGSM1, SH3BGRL3, SH3GL2, SLC12A2, SLC12A7, SLC12A9, SLC16A2, SLC16A4, SLC17A3, SLC17A5, SLC22A5, SLC25A18, SLC25A22, SLC25A36, SLC25A5, SLC25A6, SLC27A1, SLC2A2, SLC2A9, SLC30A7, SLC37A4, SLC39A14, SLC47A2, SLC9A3, SLTM, SMAD1, SMAD2, SMAD3, SMAP2, SMARCA1, SMARCA4, SMC3, SMIM1, SMURF1, SMYD3, SMYD5, SNCA, SNF8, SNRPF, SNTB2, SNX30, SNX7, SNX8, SORL1, SORT1, SPART, SPATS2L, SPG21, SPNS1, SPON1, SPTLC2, SRA1, SRM, SRP54, SRPRB, SRSF3, STAB1, STAM2, STAT1, STAT2, STAT3, STAT5B, STK25, STRN4, STT3B, STX18, STX5, STX6, STXBP1, SUGP2, SUMF2, SYNE1, SYNGR2, TAF15, TAOK3, TAP1, TAP2, TATDN1, TBC1D5, TBC1D9B, TBCE, TBCK, TBL2, TBL3, TCEA1, TCEAL4, TFAP2A, TFB2M, THEM6, THNSL2, THOC6, THSD4, THTPA, THUMPD3, TIA1, TIMM9, TIMMDC1, TINAGL1, TIPRL, TK2, TLN2, TM9SF2, TMBIM1, TMEM119, TMEM14C, TMEM160, TMEM167A, TMEM214, TMEM50B, TMEM63A, TMEM65, TMEM70, TMEM9, TMPPE, TMX2, TNPO3, TOMM7, TP53BP1, TP53RK, TPM2, TPM4, TPP2, TPPP, TPRKB, TPRN, TRADD, TRAM1, TRAPPC1, TRAPPC11, TRAPPC3, TREH, TRIM2, TRIM21, TRIM47, TRMT61A, TRMU, TSC22D2, TSG101, TSLIG3A, TSNAX, TSSC4, TTC36, TTC39B, TUBA1A, TUBB1, TUBB2A, TUBB2B, TUBB3, TUBB4A, TUBG1, TWF2, TXLNA, TXNDC15, UBA3, UBA5, UBE2V2, UBE4A, UBLCP1, UBQLN2, UBR4, UBXN4, UFC1, UFSP2, UMOD, UNC119, UNC45A, UQCC1, USP15, VAMP7, VARS2, VASP, VBP1, VCAM1, VIPAS39, VMA22, VPS11, VPS18, VPS33A, VPS37B, VPS52, VPS53, VTI1B, VTN, VWA5A, WARS2, WDR37, WDR5, WDR7, WDR81, WIPF1, WLS, XAB2, XPO4, XPOT, XRN2, YBX3, YIPF6, YLPM1, YME1L1, YTHDF2, ZC3H15, ZC3HAV1, ZFYVE19

Column: 12887_2022_3764_MOESM3_ESM.xlsx-sampleA4-gene_name
Caption: Additional file 3
Genes (961): A1CF, AAAS, AAMDC, ABCB6, ABCB8, ABCF1, ABHD12, ABI2, ABLIM1, ABLIM3, ACE, ACOT2, ACOT4, ACP5, ACSL3, ACSL4, ACSM1, ACSM2B, ACSS2, ADCK1, ADH1A, ADI1, ADIPOQ, ADPGK, AFG2A, AFG2B, AGFG2, AGPAT1, AGPS, AHCYL2, AIDA, AKR1C1, ALDH1A3, ALDH3B1, ALG1, ALG11, ALG13, ALG2, ALG3, ANAPC1, ANXA9, AP1M2, AP1S1, AP3M2, AP3S2, APOC2, APPL2, AQP1, ARAF, ARAP1, ARF5, ARFGAP1, ARFGAP3, ARFGEF1, ARFGEF2, ARHGAP35, ARHGDIB, ARHGEF1, ARHGEF10L, ARHGEF12, ARHGEF15, ARHGEF16, ARHGEF7, ARL6, ARL8A, ARL8B, ARMC8, ARMCX2, ARPIN-AP3S2, ASAP2, ASCC3, ASMTL, ASPH, ATE1, ATG3, ATM, ATP2B4, ATP4A, ATP5MJ, ATP6V1G2, ATXN2, AVL9, B3GALT6, BAG5, BASP1, BCAR1, BIRC6, BLOC1S3, BPNT2, BRIX1, BSND, BST1, C17orf75, C19orf25, C1QB, C1QC, C1orf50, C2CD5, C4A, C5, C6, C6orf136, C7, C9, CAB39L, CACNA2D1, CALML3, CALML4, CALU, CAMK2B, CAMK2G, CAMP, CASP6, CASR, CCDC6, CCDC9, CCDC93, CD109, CD44, CD74, CDC42BPA, CDH13, CDK11B, CDK3, CDK9, CDKN2AIP, CDS2, CEBPZ, CELSR3, CFL2, CGN, CGNL1, CHAMP1, CHCHD6, CHERP, CHID1, CHKB, CHLSN, CHMP4A, CKM, CKMT1A, CKMT2, CLASP2, CLDN7, CLEC18C, CLN6, CLPX, CLSTN1, CLTCL1, CNIH4, CNOT10, CNOT9, CNPY4, COG1, COG2, COG4, COL2A1, COL4A5, COLGALT1, COMMD1, COPG2, COPS6, COQ3, COQ7, COQ8B, CORO1A, CORO7, CORO7-PAM16, COX6A1, CPD, CPM, CPNE2, CPNE6, CPOX, CPSF3, CPSF4L, CPSF7, CPT1B, CRYAA, CRYAB, CRYZL1, CSK, CSNK1G3, CSPG4, CSTF2T, CSTF3, CTNNBL1, CTPS1, CTSG, CTSH, CUL3, CUL5, CUX1, CYFIP1, CYP1B1, CYRIB, CYS1, DBR1, DCTD, DDX19A, DDX19B, DDX21, DDX27, DDX39A, DDX3Y, DDX47, DDX50, DEPTOR, DERL1, DES, DHCR7, DHRS1, DHRS3, DHRSX, DHX29, DHX36, DHX57, DIS3L2, DKC1, DMBT1, DMD, DMXL1, DNA2, DNAJB2, DNAJB4, DNAJC1, DNAJC10, DNAJC13, DNTTIP2, DOCK6, DOCK7, DOK3, DOLPP1, DPF2, DPYSL3, DSG2, DST, DTNB, DYNC2H1, DYNLL2, EBNA1BP2, EEF1A2, EIF1AY, EIF2B3, ELMO1, ELMO2, ELMO3, ELOC, ELP1, EMD, ENDOD1, ENO3, ENTPD1, ENY2, EPCAM, EPDR1, EPM2AIP1, EPS8, ERGIC1, ERLEC1, ERLIN1, ESAM, EVPL, EXOC3L4, EXOC5, EXOC6B, EXOC8, EXOSC2, EXOSC5, EXOSC6, F2, FABP4, FAM120B, FAM3C, FAN1, FARP2, FASTKD5, FBLIM1, FBLN5, FBXO22, FDPS, FEN1, FERMT3, FGD4, FGD5, FKBP1A, FKBP5, FLRT3, FMNL2, FMO3, FMO5, FOLH1, FTO, FUCA2, FXR1, FXR2, FYCO1, GADD45GIP1, GAK, GAL3ST1, GALNS, GAPVD1, GBF1, GCA, GCAT, GEMIN5, GET4, GFM2, GGA2, GGCX, GHITM, GIMAP4, GIPC1, GIT2, GK2, GLUD2, GLUL, GMDS, GNA14, GNAO1, GNPDA2, GNPNAT1, GOLGA2, GOLGA4, GOLM1, GOLPH3L, GOSR1, GPT2, GRB7, GSDMD, GSPT1, GSTA1, GSTA2, GSTM1, GSTM4, GTF2A1, GTF2F2, GTF3C1, GTF3C4, GTF3C5, GUK1, GYG1, GYS1, H2AC6, HAX1, HBG1, HBG2, HDAC2, HEATR3, HERC2, HEXIM1, HIGD2A, HK3, HLA-C, HLA-DPB1, HLA-DQA1, HLA-DRB3, HLA-E, HM13, HMBS, HMGB3, HNRNPA1L2, HOOK1, HOOK3, HPRT1, HPS5, HRC, HSBP1, HSCB, HSD17B14, HSPA14, HSPA6, HSPB6, HSPBP1, HSPE1-MOB4, HTT, HYI, IFITM1, IFT140, IFT27, IGF2BP2, IGF2R, IGFALS, IGSF8, ILKAP, INPP5K, INSR, INTS10, INTS3, INTS9, IQSEC1, IRF9, ISG15, ITGA2B, ITGA3, ITGA7, ITGAM, ITGAV, ITGB4, ITIH2, ITM2B, ITPR1, JUP, KANK2, KANK3, KAT7, KCNJ10, KCP, KIAA2013, KIF21A, KIF3A, KPNA6, KRAS, KRT1, KRT10, KRT13, KRT14, KRT16, KRT17, KRT19, KRT2, KRT5, KRT6A, KRT6C, KRT72, KRT73, KRT75, KRT77, KRT78, KRT79, KYAT1, LAMA4, LAMP1, LANCL2, LBP, LCLAT1, LCMT1, LCP1, LETMD1, LGALSL, LIMCH1, LIMS1, LMAN2L, LNPEP, LPCAT2, LPL, LRCH1, LRP1, LRRC1, LRRC57, LRRC8A, LRRFIP1, LRRFIP2, LSM1, LSM12, LSM14A, LSR, LSS, LTBP4, LTF, LUC7L2, LXN, LZTFL1, M6PR, MAGED2, MAGOH, MAN2B2, MAN2C1, MAP1B, MAP2K3, MAP2K4, MBD1, MBNL1, MBNL2, MCFD2, MCM3, MCMBP, MED1, METTL3, MFGE8, MFN2, MGLL, MIA3, MICAL3, MIEN1, MIMS2, MINDY1, MINK1, MINPP1, MIOS, MLXIPL, MOB1B, MOCS3, MPO, MPRIP, MRC2, MRPL13, MRPL18, MRPL51, MRPS15, MRPS16, MRPS28, MRPS33, MSH2, MSN, MTA2, MTMR11, MTMR14, MTX3, MUC1, MX1, MX2, MYCBP, MYL6B, MYOF, NAA16, NAA25, NAAA, NASP, NAT10, NBAS, NCK2, NCKIPSD, NCOA5, NCOR1, NDEL1, NDUFA7, NDUFAF4, NDUFB7, NEDD4, NEDD4L, NEDD8, NELFA, NEU1, NEXN, NFIA, NFIB, NHLRC3, NHP2, NIPBL, NISCH, NLN, NME1, NMNAT1, NOL3, NOL6, NOLC1, NOMO3, NOP2, NOS3, NPHS2, NT5DC1, NUBP1, NUBPL, NUCB2, NUDT8, NUDT9, NUP107, NUP153, NUP188, NUP205, NUP62, NUP85, NUP98, NXN, OAS3, OLFML1, OMA1, ORM1, OSBPL10, OSBPL1A, PABPC1L, PACS1, PAK1, PAK2, PAK4, PANK1, PAPLN, PARS2, PARVB, PBXIP1, PCBD2, PCNP, PCNT, PCYOX1L, PCYT1A, PCYT1B, PDCD4, PDE12, PES1, PEX1, PEX11G, PEX14, PEX19, PEX5, PFKFB2, PGK2, PGM3, PGS1, PHACTR4, PHKA2, PHKG2, PHLDB2, PHYKPL, PI4K2A, PICK1, PIGK, PIGS, PIK3AP1, PIK3C2A, PIK3CA, PIK3R4, PIP4K2A, PITHD1, PKN1, PKN2, PKP2, PLA2G4F, PLBD1, PLBD2, PLCB1, PLCB3, PLCD1, PLD3, PLEKHA1, PLEKHF2, PLEKHO2, PLTP, PNKD, PNN, PNPLA8, POFUT1, POLG, POLR1C, POLR2B, POLR2D, POLR2E, POSTN, POTEI, POTEJ, PPAT, PPM1F, PPM1K, PPOX, PPP1R10, PPP1R1A, PPP1R9B, PPP2R5C, PPP2R5D, PPP2R5E, PPP4C, PPP6R2, PRAF2, PRKAA2, PRKACB, PRKACG, PRKAG1, PRKAR1B, PRNP, PRPF38A, PRPF40A, PRPF6, PRPSAP2, PRRC1, PRSS1, PRSS2, PSMA4, PSMD14, PSMD4, PSME3, PTBP2, PTDSS2, PTGR3, PTPN1, PTPN9, PTPRF, PTPRG, PTPRM, PTPRS, PUF60, PXDN, PXK, PYGL, PYROXD2, QRSL1, RAB11FIP3, RAB1A, RAB25, RAB29, RAB35, RAB3GAP1, RAB4A, RAB8A, RABGGTA, RABL3, RAC2, RAD23B, RALB, RALGAPA1, RAP2A, RAP2C, RARS2, RASA1, RASAL1, RBBP7, RBM17, RBM3, RBMX, RBMXL1, RCC1, REPS1, RFC1, RFC4, RFT1, RHOC, RIC8A, RIGI, RNASEL, RNF170, RNF31, RNF40, ROGDI, RP2, RPF2, RPL28, RPL35A, RPLP1, RPP30, RPRD1A, RPS27, RPS6KA1, RPTOR, RRP12, RRS1, S100A1, S100A6, S100A9, SAMHD1, SART1, SCAF8, SCARB2, SCD5, SDCBP, SDR39U1, SEC16A, SEC22A, SEC24C, SEC61A1, SEC61B, SEC63, SEL1L, SEPSECS, SF3B5, SFRP1, SFXN4, SGK3, SH3BGRL3, SH3GL2, SH3KBP1, SLAIN2, SLC12A9, SLC16A4, SLC17A5, SLC22A5, SLC25A18, SLC25A22, SLC25A36, SLC25A5, SLC25A6, SLC27A1, SLC28A1, SLC2A2, SLC2A4, SLC2A9, SLC34A1, SLC37A4, SLC39A11, SLC4A7, SLCO4C1, SLTM, SMAD1, SMAD2, SMAD3, SMAP2, SMARCA1, SMARCA4, SMARCA5, SMARCB1, SMC3, SMCHD1, SMUG1, SMURF1, SMYD5, SNAP29, SNTB2, SNX14, SNX30, SNX8, SORL1, SORT1, SPART, SPATS2L, SPIN1, SPNS1, SPON1, SPTA1, SPTLC2, SRA1, SREK1, SRM, SRPRB, SRR, SRSF3, SSH3, STAT1, STAT2, STAT3, STAT5B, STK10, STK25, STT3B, STX6, STXBP1, SUGP2, SUMF1, SUMF2, SUPT5H, SYNE1, SYNGR2, TAB1, TAF15, TAMM41, TAP1, TAP2, TATDN1, TBC1D10B, TBC1D15, TBC1D23, TBC1D5, TBC1D9B, TBCE, TBCK, TBL2, TBL3, TCEA1, TCP11L1, TEAD1, TEFM, TFB2M, TGFBR3, THEM6, THOC6, THSD4, TIMM8B, TIMMDC1, TINAGL1, TIPRL, TJP3, TK2, TLN2, TMA16, TMBIM1, TMCC3, TMEM14C, TMEM167A, TMEM38B, TMEM50B, TMEM63A, TMEM65, TMX2, TNFAIP2, TNPO3, TOMM20, TOMM7, TP53BP1, TP53RK, TPBG, TPM2, TPM4, TPP2, TPPP, TPRKB, TPRN, TRADD, TRAM1, TRAPPC1, TRAPPC3, TRIM2, TRMT1, TRMT61A, TRMU, TRRAP, TSG101, TSLIG3A, TSNAX, TTC39B, TUBA1A, TUBB1, TUBB2A, TUBB2B, TUBB3, TUBB4A, TUBG1, TWF2, UBA3, UBA5, UBE2D1, UBE2V2, UBE4A, UBL4A, UBQLN2, UBR4, UBR5, UBXN4, UBXN7, UFC1, UFSP2, UMOD, UNC119, UNC13B, UNC45A, UQCC1, USE1, USP15, UTP14A, VAMP7, VARS2, VASP, VBP1, VIPAS39, VPS13C, VPS18, VPS33A, VPS37B, VPS41, VPS52, VPS53, VTI1B, VTN, VWA5A, VWF, WARS2, WDR26, WDR37, WDR7, WDR81, WLS, XAB2, XPOT, XRN2, YBX3, YIPF6, YME1L1, ZBTB20, ZC3H15, ZC3HAV1, ZDHHC5, ZER1, ZFP42, ZFYVE19, ZNF512

Column: 12887_2022_3764_MOESM3_ESM.xlsx-sampleA5-gene_name
Caption: Additional file 3
Genes (801): A1CF, AADAT, ABCB6, ABCB8, ABCC2, ABCF1, ABHD12, ABI2, ABLIM1, ABLIM3, ACE, ACOT2, ACOT4, ACP5, ACSL3, ACSL4, ACSM2B, ADGRG1, ADH1A, ADI1, ADPGK, AGPAT1, AGPS, AGXT, AHCYL2, AHSA1, AIDA, AKAP1, AKR1C1, ALDH1A3, ALDH3B1, ALG1, ALG13, ALG2, ANAPC13, ANAPC4, ANK1, AP1M2, AP1S1, AP3M2, AP3S2, APOC1, AQP1, ARAP1, ARF5, ARFGAP1, ARFGEF1, ARFGEF2, ARHGAP35, ARHGAP8, ARHGDIB, ARHGEF10L, ARHGEF12, ARHGEF16, ARL6, ARL8A, ARL8B, ARMC8, ARMCX1, ARMCX3, ARPIN-AP3S2, ARSF, ARVCF, ASMTL, ASPH, ATE1, ATG3, ATG4B, ATP2B4, ATP4A, ATP6V1G2, ATXN2, ATXN2L, AVL9, BAG2, BCR, BIRC6, BMP2K, C19orf25, C4A, C5, C6, C7, C8A, C8B, C8G, C9, CAB39L, CACNA2D1, CALML3, CALML4, CAMK2B, CAMK2G, CASP6, CASR, CCDC6, CCDC9, CCDC93, CD44, CD59, CD74, CDC23, CDC50A, CDH13, CDK11B, CDKN2AIP, CDS2, CEBPZ, CFL2, CGN, CGNL1, CHAMP1, CHCHD4, CHCHD6, CHERP, CHID1, CHMP4A, CHST13, CKMT1A, CKMT2, CLASP2, CLCN5, CLEC18C, CLPX, CLTCL1, CMTM6, CNIH4, CNOT9, COG1, COG2, COG4, COG5, COL2A1, COL4A5, COL7A1, COLGALT1, COPG2, COPS6, COQ8B, CORO1A, CORO7, CORO7-PAM16, CPD, CPM, CPNE2, CPNE6, CPSF1, CPSF2, CPSF3, CPSF7, CR1, CRABP1, CRYAA, CRYAB, CRYZL1, CSDC2, CSK, CSNK2A2, CSTF2T, CSTF3, CTNNBL1, CTPS1, CTSH, CUL3, CUL5, CUX1, CYBA, CYFIP1, CYRIB, DCAF8, DDX19A, DDX19B, DDX21, DDX27, DDX39A, DDX3Y, DEPTOR, DERL1, DES, DHRS1, DHRS3, DHRSX, DHX16, DHX40, DIAPH1, DKC1, DMD, DMXL1, DNAH7, DNAJB2, DNAJC10, DNAJC13, DNAJC3, DNASE2, DOCK6, DOCK7, DOK3, DOLPP1, DPYSL3, DSG1, DSG2, DST, DYNC2H1, DYNLL2, DYNLT1, EBNA1BP2, EEF1A2, EFEMP1, EIF2B3, EIF3H, ELMO1, ELMO2, ELOC, ELP1, EMC3, EMD, ENDOD1, ENGASE, ENO3, EPDR1, EPM2AIP1, EPS8, ERGIC1, ERLIN1, ESAM, EVPL, EXOC3L4, EXOC6B, EXOSC6, F2, FAM114A1, FAM120B, FAM3C, FARP2, FBLIM1, FBLN5, FBXL8, FEN1, FERMT3, FGD4, FIG4, FKBP1A, FKBP5, FLG2, FMNL2, FMO3, FOLH1, FTO, FUCA2, FXR1, FYCO1, GADD45GIP1, GAK, GAL3ST1, GALNS, GAPVD1, GBF1, GCA, GCAT, GET4, GFM2, GGCX, GHITM, GIMAP4, GIPC1, GIT2, GK2, GLUD2, GLUL, GMDS, GNA14, GNAO1, GNPDA2, GOLGA2, GOLGA7, GOLPH3L, GOSR1, GPT2, GRB7, GRIPAP1, GSPT1, GSTA1, GSTA2, GSTM1, GSTM4, GTF2A1, GTF3C1, GTF3C4, GYS1, H2AC6, H6PD, HABP4, HAX1, HBG1, HBG2, HCLS1, HDAC2, HEATR3, HIGD2A, HK3, HLA-C, HLA-DPB1, HLA-DQA1, HLA-DRB3, HLA-DRB4, HLA-E, HM13, HMGN5, HNF4A, HNRNPA1L2, HOOK1, HPRT1, HPS5, HSBP1, HSCB, HSD17B14, HSPA6, HSPB6, HSPBP1, HSPE1-MOB4, HTRA1, HTT, IFIT1, IFT27, IGF2BP2, IGF2R, IGFALS, IGSF8, ILKAP, IMP3, INPP5K, INSR, INTS10, ISG15, ITGA2B, ITGA3, ITGA7, ITIH2, ITPR1, JUP, KANK2, KANK3, KAT7, KCNJ10, KCNJ16, KCP, KIAA2013, KIDINS220, KIF21A, KIF3A, KLHL22, KPNA6, KPRP, KRT1, KRT10, KRT13, KRT14, KRT16, KRT17, KRT19, KRT2, KRT5, KRT6A, KRT6C, KRT72, KRT73, KRT75, KRT77, KRT78, KRT79, LAMA4, LAMP1, LBP, LCMT1, LCP1, LETMD1, LIMS1, LMAN2L, LMBRD1, LNPEP, LRCH1, LRP1, LRRC1, LRRC8A, LSM1, LSM12, LSM14A, LSS, LTBP4, LTF, LUC7L2, LXN, LZTFL1, M6PR, MAGED2, MAGOH, MAN2B2, MAN2C1, MAP1B, MAP2K4, MCMBP, MED1, MFGE8, MFN2, MGLL, MIA3, MICAL3, MINK1, MIOS, MLXIPL, MOB1B, MPRIP, MRC2, MRM1, MRPL13, MRPL18, MRPL3, MRPL50, MRPL51, MRPL52, MRPS15, MRPS16, MRPS21, MRPS28, MRPS33, MRRF, MSN, MTA2, MTMR11, MTMR14, MUC1, MX1, MX2, MYCBP, MYL6B, MYO5B, MYOF, NAA25, NADSYN1, NASP, NAT10, NBAS, NCCRP1, NCOA5, NDUFA7, NDUFAF4, NDUFB7, NECAP1, NEDD4, NEDD4L, NEU1, NFIA, NFIB, NHP2, NLN, NME1, NMNAT1, NMT2, NOL9, NOMO3, NOP2, NPC1, NRM, NRP1, NUBP1, NUBPL, NUCB2, NUP107, NUP153, NUP188, NUP205, NUP35, NUP98, OAS3, OLFML1, OMA1, ORM1, ORMDL3, OSBPL10, PABPC1L, PACS1, PAFAH2, PAK1, PAK4, PAPLN, PARG, PARL, PARS2, PARVB, PBXIP1, PCDH1, PCOLCE, PCYT1A, PCYT1B, PDE12, PDF, PDSS1, PES1, PEX1, PEX11G, PEX5, PFKFB2, PGK2, PGM3, PGS1, PHACTR4, PHKG2, PI4K2A, PIGK, PIGS, PIK3C2A, PIN4, PITHD1, PITPNM1, PKN1, PKN2, PKP2, PLA2G4F, PLBD1, PLBD2, PLCD1, PLCD4, PLD3, PLEKHO2, PNKD, PNN, PNPLA8, POFUT1, POLG, POLR1C, POLR2B, POSTN, POTEI, POTEJ, PPIC, PPM1F, PPM1H, PPM1K, PPP1R1A, PPP2R5C, PPP2R5D, PPP2R5E, PRAF2, PREB, PRKACB, PRKAG1, PRKAR1B, PRKCD, PRKG1, PRPF40A, PRPF6, PRPSAP2, PRSS1, PRSS2, PSMA4, PSMD14, PSMD4, PSME3, PSMG2, PTBP2, PTDSS2, PTGR3, PTPN1, PTPRC, PTPRD, PTPRG, PTPRS, PUF60, PXDN, PYGL, PYROXD2, RAB11FIP3, RAB1A, RAB25, RAB29, RAB35, RAB3IL1, RAB4A, RAB8A, RABGGTA, RAC2, RAD23B, RALB, RALGAPA2, RAP2A, RARS2, RASAL1, RBBP7, RBM15, RBM3, RBMX, RBMXL1, RCC1, RDH10, REN, REPS1, RER1, RFC4, RHOC, RIC8A, RIT1, RNASEL, RNF170, RNF31, ROGDI, RP2, RPF2, RPL28, RPL35, RPP30, RPRD1A, RPS27, RPS6KA1, RPTOR, RRP12, S100A1, S100A6, S100A7, S100A9, SAMHD1, SART1, SCAMP1, SCARB1, SCARB2, SDCBP, SDR39U1, SEC24C, SEC63, SEMA4B, SEPSECS, SERPINB12, SFXN4, SGK3, SH3BGRL3, SH3GL2, SIGLEC1, SLC12A7, SLC12A9, SLC16A2, SLC16A4, SLC17A3, SLC22A5, SLC25A36, SLC25A5, SLC25A6, SLC27A1, SLC2A2, SLC2A9, SLC30A7, SLC37A4, SLC39A11, SLC39A5, SLC9A3, SLCO4C1, SLIT2, SMAD2, SMAD3, SMAP2, SMARCA1, SMARCA4, SMARCA5, SMARCB1, SMC3, SMYD5, SNTB2, SNX30, SNX8, SORL1, SORT1, SPART, SPATS2L, SPIN1, SPON1, SPP2, SPTLC2, SREK1, SRM, SRP54, SRPRB, SRSF3, STAB1, STAM2, STAT1, STAT2, STAT3, STK25, STT3B, STX18, STX6, STXBP1, SUGP2, SUMF2, SYNE1, SYNGR2, TAF15, TAOK3, TAP1, TAP2, TATDN1, TATDN3, TBC1D15, TBC1D5, TBC1D9B, TBCE, TBL2, TBL3, TEFM, TFB2M, THEM6, THOC6, THSD4, TIMM8B, TIMM9, TIMMDC1, TINAGL1, TIPRL, TJP3, TK2, TLN2, TM9SF2, TMEM14C, TMEM160, TMEM167A, TMEM50B, TMEM63A, TMEM65, TMEM70, TNFAIP2, TOMM7, TOR1A, TP53BP1, TP53RK, TPBG, TPM2, TPM4, TPP2, TPRKB, TRAPPC1, TRAPPC11, TRAPPC2, TRAPPC3, TRIM21, TRIM26, TRIM47, TRMT61A, TRMU, TSG101, TSLIG3A, TSNAX, TTC36, TTC39B, TUBA1A, TUBB1, TUBB2A, TUBB2B, TUBB3, TUBB4A, TUBG1, TWF2, UBE2V2, UBE3C, UBE4A, UBQLN2, UBR4, UBXN4, UFC1, UFSP2, UMOD, UNC119, UNC45A, UQCC1, USP15, UTP14A, VAMP7, VASP, VBP1, VIPAS39, VPS11, VPS13C, VPS18, VPS33A, VTN, VWA2, VWA5A, VWF, WDR37, WDR59, WDR7, WDR81, WLS, XPO4, XPOT, XRN2, YBX3, YIPF2, YLPM1, ZC3H14, ZC3H15, ZC3HAV1, ZFP42, ZNF512

Column: 12887_2022_3764_MOESM3_ESM.xlsx-sampleA6-gene_name
Caption: Additional file 3
Genes (878): A1CF, AAAS, ABCA8, ABCB6, ABCB8, ABCC2, ABCF1, ABI2, ABLIM1, ABLIM3, ACE, ACOT2, ACP5, ACSL3, ACSL4, ACSM2B, ACSM5, ACSS2, ADGRG1, ADH1A, ADI1, AGFG2, AGPAT1, AGPS, AHCYL2, AIDA, AKAP1, AKR1C1, ALDH1A3, ALDH3B1, ALG1, ALG11, ALG2, ALG3, ALOX5AP, ANGPTL3, ANO10, AP1M2, AP1S1, AP3M2, AP3S2, APOC1, AQP1, ARAP1, ARF5, ARFGAP1, ARFGAP3, ARFGEF1, ARFGEF2, ARHGAP5, ARHGDIB, ARHGEF1, ARHGEF10L, ARHGEF12, ARHGEF15, ARHGEF7, ARL6, ARL8A, ARL8B, ARMC8, ARMCX2, ARPIN-AP3S2, AS3MT, ASAP2, ASMTL, ASPH, ATG3, ATG4B, ATP2B4, ATP4A, ATP5MJ, ATP6V1G2, ATXN2L, BAG5, BASP1, BCCIP, BCR, BIRC6, BPGM, BST1, C11orf96, C17orf75, C19orf25, C1QB, C1QC, C1R, C1orf50, C4A, C5, C6, C7, C8A, C8B, C8G, C9, CAB39L, CACNA2D1, CALML3, CALML4, CALU, CAMK2B, CAMK2G, CAMSAP1, CASP6, CASR, CCDC158, CCDC6, CCDC9, CCDC93, CD109, CD34, CD44, CD74, CDC42BPA, CDH5, CDK11B, CDK6, CDKN2AIP, CDS2, CEBPZ, CELSR1, CETN2, CFL2, CGNL1, CHAD, CHCHD5, CHERP, CHID1, CHKB, CHMP4A, CKMT1A, CKMT2, CLASP2, CLCC1, CLDN2, CLEC18C, CLPX, CLTCL1, CNOT10, CNOT9, CNTN1, COG1, COG2, COG4, COG6, COL4A5, COL7A1, COLGALT1, COMMD1, COMMD6, COPG2, COPS6, COQ3, COQ7, COQ8B, CORO1A, CORO7, CORO7-PAM16, COX6A1, CPA3, CPM, CPNE2, CPNE6, CPOX, CPSF1, CPSF3, CPSF7, CR1, CRABP1, CRYAA, CRYAB, CRYZL1, CSDC2, CSK, CSTF2T, CSTF3, CTBS, CTNNBL1, CTPS1, CTSG, CTSH, CUL3, CUL5, CUX1, CYBB, CYFIP1, CYP17A1, CYP3A5, CYRIB, CYS1, DBR1, DCAF8, DCTD, DDX19A, DDX19B, DDX21, DDX27, DDX39A, DDX3Y, DDX47, DERL1, DES, DHRS1, DHRS2, DHX16, DHX29, DHX36, DHX40, DHX8, DIAPH1, DIAPH2, DIP2B, DKC1, DMD, DMXL1, DNAJB4, DNAJC10, DNAJC13, DOCK6, DOCK7, DOK3, DPF2, DPYSL3, DSC1, DTNB, DYNLL2, DYNLT1, DYNLT3, ECM1, EEF1A2, ELMO1, ELMO2, ELN, ELOC, EMC4, EMD, ENDOD1, ENO3, EPDR1, EPM2AIP1, EPS8, ERAP2, ERBB2, ERGIC1, ERLIN1, EXOC3L4, EXOC5, EXOC6B, EXOG, EXOSC6, F12, F2, FABP4, FAM114A1, FAM3C, FARP2, FASTKD5, FBLIM1, FBLN5, FBXL8, FBXO17, FBXO22, FEN1, FERMT3, FGD4, FHOD1, FIBP, FKBP11, FKBP1A, FKBP5, FKBP9, FMNL2, FOLH1, FOLR2, FTO, FUCA2, GADD45GIP1, GAK, GAL3ST1, GALNS, GAPVD1, GBF1, GCA, GET4, GGA2, GHITM, GIMAP4, GIPC1, GIT1, GIT2, GK2, GLUD2, GLUL, GMDS, GNA14, GNAO1, GNPDA2, GNPNAT1, GOLGA2, GOLM1, GOSR1, GOSR2, GPC6, GPT2, GSTA1, GSTA2, GSTM1, GSTM4, GTF2A1, GTF3C1, GTF3C5, GUK1, GYG1, H2AC6, HACL1, HBG1, HBG2, HCCS, HDAC2, HEATR3, HERC4, HIGD2A, HK3, HLA-C, HLA-DPB1, HLA-DQA1, HLA-DRB3, HLA-E, HM13, HNRNPA1L2, HOOK3, HPRT1, HRC, HSCB, HSD17B14, HSPA14, HSPA6, HSPB6, HSPBP1, HSPE1-MOB4, HTRA1, HTT, HYDIN, HYI, IFITM1, IFT27, IGF2BP2, IGF2R, IGFALS, IKBIP, ILKAP, IMP3, INPP5K, INSR, ISCU, ISG15, ITGA2B, ITGA3, ITGA7, ITGAM, ITGAV, ITGB4, ITIH2, ITM2B, ITPR1, JUP, KANK2, KAT7, KCMF1, KCNJ10, KL, KPNA6, KRT1, KRT10, KRT13, KRT14, KRT16, KRT17, KRT19, KRT2, KRT5, KRT6A, KRT6C, KRT72, KRT73, KRT75, KRT77, KRT79, KYAT1, LAMA4, LAMP1, LANCL2, LBP, LCLAT1, LCMT1, LCN2, LCP1, LETMD1, LGALSL, LIMCH1, LIMS1, LMBRD1, LMF1, LNPEP, LPL, LRCH1, LRP1, LRRC1, LRRC57, LRRFIP2, LSM1, LSM14A, LSP1, LTBP4, LTF, LUC7L2, LXN, M6PR, MAGED2, MAN1C1, MAN2C1, MAP1B, MAP2K4, MAP7D1, MARK2, MBNL1, MBNL2, MCAM, MCFD2, MCM3, MED1, MED4, METTL3, MFGE8, MFN2, MGAT1, MGLL, MIA3, MICAL3, MIEN1, MINDY1, MINK1, MINPP1, MOB1B, MOCS3, MPDZ, MPO, MPRIP, MRC1, MRC2, MRM1, MRPL13, MRPL17, MRPL3, MRPL33, MRPL46, MRPL52, MRPL53, MRPL55, MRPS12, MRPS15, MRPS16, MRPS21, MRPS28, MRPS33, MRRF, MSH3, MSN, MT1G, MTA2, MTMR14, MTX3, MUC1, MUC13, MYL6B, MYO1G, MYO5B, MYOF, MZB1, NAA25, NAT10, NBAS, NCKIPSD, NCOA5, NDEL1, NDUFA7, NDUFB7, NECAP1, NEDD4, NEDD4L, NELFA, NEU1, NEXN, NFIA, NFIB, NHLRC3, NHP2, NME1, NMNAT1, NMT2, NOL3, NOLC1, NOMO3, NOP2, NOS3, NPHS1, NRP1, NT5DC1, NT5E, NUBPL, NUCB2, NUDT8, NUMB, NUP205, NUP85, OAS3, OLFML1, OMA1, OPTN, ORM1, OSBPL10, OSBPL1A, PABPC1L, PACS1, PAK1, PAK2, PAPLN, PARL, PARVB, PBXIP1, PCBD2, PCMTD1, PCOLCE, PCYOX1L, PCYT1A, PCYT1B, PDCD4, PDF, PDPK1, PDSS1, PEX11G, PEX14, PEX19, PEX5, PFKFB2, PGK2, PGM3, PGS1, PHACTR4, PHKA2, PHLDB2, PHYKPL, PI4K2A, PICK1, PIGK, PIGS, PIGT, PIK3C2A, PIK3CA, PIK3CB, PIK3R1, PIK3R4, PIP4K2A, PITHD1, PITPNB, PKN1, PKN2, PKP2, PLA2G4F, PLBD2, PLCD1, PLCD4, PLD3, PLEK, PLEKHA1, PLEKHF2, PLXNB1, PNKD, POFUT1, POLR1C, POLR2E, POLR2I, POSTN, POTEI, POTEJ, PPDPF, PPIC, PPM1F, PPOX, PPP1R10, PPP1R1A, PPP1R9B, PPP2R5D, PPP2R5E, PPP6R2, PRAF2, PREB, PRKAA2, PRKACB, PRKAG1, PRKAR1B, PRKG1, PRPF38A, PRPF40A, PRPF6, PRPSAP2, PRRC1, PRSS1, PRSS2, PRTN3, PSEN1, PSMA4, PSMD4, PSME3, PTBP2, PTDSS2, PTGR3, PTP4A1, PTP4A2, PTPN6, PTPN9, PTPRD, PTPRM, PTPRS, PUF60, PXDN, PXK, PYGL, PYROXD2, RAB11FIP3, RAB12, RAB1A, RAB25, RAB29, RAB34, RAB35, RAB4A, RAB8A, RABGGTA, RABL3, RAC2, RAD23B, RALB, RAP1GDS1, RAP2A, RAP2C, RARS2, RASA1, RBBP7, RBM3, RBMX, RBMXL1, RCC1, REG1A, REN, REPS1, RFC1, RHCG, RHOC, RIC8A, RIGI, RNASEL, RNF14, RNF2, RNF31, ROGDI, RP2, RPF2, RPL35A, RPLP1, RPP30, RPRD1A, RPS27, RPS6KA1, RPTOR, RWDD1, S100A1, S100A6, S100A9, SAMHD1, SART1, SCAF8, SCAMP1, SCARB2, SDCBP, SDF2L1, SDR39U1, SEC11C, SEC16A, SEC24C, SEL1L, SEPSECS, SFXN4, SGK3, SH3GL2, SHBG, SLC12A2, SLC12A7, SLC12A9, SLC16A4, SLC22A5, SLC25A18, SLC25A22, SLC25A5, SLC25A6, SLC2A2, SLC2A9, SLC34A1, SLC39A14, SLC39A5, SLIT2, SLTM, SMAD2, SMAD3, SMAP2, SMARCA1, SMARCA4, SMARCA5, SMARCB1, SMC3, SMIM1, SMYD5, SNAP29, SNTB2, SNX30, SNX8, SORL1, SPART, SPATS2L, SPCS3, SPG21, SPIN1, SPNS1, SPON1, SPP2, SRM, SRP54, SRPRB, SRSF3, SSH3, STAB1, STAM2, STAT1, STAT2, STAT3, STAT5B, STK25, STRN4, STT3B, STX5, STXBP1, SUGP2, SUMF2, SUPT5H, SVIL, SYAP1, SYNGR2, SYNM, TAF15, TAGLN3, TAOK3, TAP1, TAP2, TAS2R40, TATDN1, TATDN3, TBC1D15, TBC1D9B, TBCE, TBCK, TBL2, TBL3, TEFM, TFB2M, THBS4, THEM6, THNSL2, THOC6, THSD4, THUMPD3, TIA1, TIMM9, TIMMDC1, TINAGL1, TK2, TLN2, TM9SF2, TMBIM1, TMCC3, TMEM14C, TMEM160, TMEM161A, TMEM167A, TMEM50B, TMEM63A, TMEM65, TMEM70, TMX2, TNFAIP2, TNPO3, TP53RK, TPM2, TPM4, TPP2, TPPP, TPRKB, TPRN, TRADD, TRAM1, TRAPPC1, TRAPPC3, TREH, TRIM2, TRIM47, TRMT61A, TRMU, TSG101, TSLIG3A, TSNAX, TSSC4, TTC39B, TTYH3, TUBA1A, TUBB1, TUBB2A, TUBB2B, TUBB3, TUBB4A, TUBG1, TWF2, UBA3, UBA5, UBE2D1, UBE2V2, UBE4A, UBLCP1, UBQLN2, UBR4, UBXN4, UBXN7, UFC1, UFSP2, UMOD, UNC13B, UNC45A, UQCC1, USP15, UTP14A, UTS2, VAMP7, VASP, VCAM1, VIPAS39, VPS11, VPS13C, VPS18, VPS33A, VPS52, VPS53, VTI1B, VTN, VWA5A, VWF, WDR26, WDR37, WDR5, WDR7, WDR81, WLS, XRN2, YBX3, YLPM1, ZC3H15, ZC3HAV1, ZCCHC8, ZFP42, ZFYVE19, ZNF512
